Paper: PMC12500468
Gene lists read by software from the paper's tables and supplementary files (Rummagene). Names were converted to human gene symbols, whatever the organism studied; row order is not kept.

Column: 41388_2025_3538_MOESM1_ESM.docx-6-Unnamed_0
Genes (7): LZTR1, ULK1, USP15, USP24, USP47, USP9X, VCPIP1

Column: 41388_2025_3538_MOESM2_ESM.xlsx-YUHIMO_24h-Gene_names
Genes (856): AAK1, ABCE1, ABCF2, ABCF3, ABLIM3, ABRAXAS2, ACACA, ACACB, ACADVL, ACLY, ACSL3, ACTB, ACTG1, ACTN1, ACTN4, ACTR2, ACTR3, ADD1, ADD3, ADSL, AFAP1, AFDN, AFTPH, AGAP3, AGFG1, AHNAK, AHNAK2, AIFM1, AIP, AK5, AKAP13, ALDOA, AMOTL1, AMPD2, ANGPTL2, ANKHD1, ANKRD17, ANKRD28, ANKS1A, ANXA1, ANXA5, AP1G1, AP2B1, AP3B1, AP3D1, AP3M1, AP4E1, APBB1, APMAP, ARAF, ARAP3, ARF4, ARFGAP1, ARFGAP3, ARG1, ARHGAP12, ARHGAP31, ARHGAP35, ARHGAP42, ARHGEF2, ARHGEF40, ARHGEF6, ARHGEF7, ARL1, ARMC9, ARPC1B, ARPC2, ARPC3, ARPC5, ASAP1, ASCC1, ASCC2, ASCC3, ATAD3A, ATP5F1A, ATP5F1B, ATP6V1A, ATP6V1B2, ATP6V1E1, ATXN2L, BABAM2, BAG3, BAIAP2, BCAS3, BCR, BICD1, BRCC3, CACYBP, CAD, CALD1, CALR, CALU, CAMK2D, CAMSAP1, CAND1, CANX, CAP1, CAPG, CAPZA1, CAPZA2, CAPZB, CARMIL1, CAT, CBL, CC2D1A, CCDC88A, CCT2, CCT3, CCT4, CCT5, CCT6A, CCT7, CCT8, CD109, CD2AP, CDC37, CDV3, CEP170, CEP170B, CEP350, CEP97, CFL1, CGN, CHCHD3, CHMP4B, CHMP7, CIAPIN1, CKAP4, CKAP5, CLASP2, CLIC1, CLINT1, CLIP1, CLMN, CLTC, CNDP2, CNOT1, CNOT12, CNOT9, COG1, COG7, COPB1, COPB2, COPS2, CORO1B, CORO1C, CPEB4, CRIP2, CRYAB, CRYBG3, CSDE1, CSRP1, CTNND1, CTSA, CTSB, CTSD, CTTN, CUL3, CUL4A, CUL4B, CYB5R3, CYFIP1, CYLD, DAB2, DARS1, DBN1, DBNL, DCP1A, DCTN2, DCTN4, DDOST, DDX1, DDX17, DDX46, DDX5, DDX6, DENND4C, DHX15, DIAPH1, DIAPH2, DIAPH3, DLD, DMXL1, DMXL2, DNAJA1, DNAJC13, DNAJC7, DNM1L, DNMBP, DOCK6, DOCK7, DPYSL2, DPYSL3, DRG2, DSC1, DSG1, DSP, DST, DTX3L, DVL2, DYNC1H1, DYNC1LI1, EDC3, EEF1D, EEF1G, EEF2, EFHD2, EHBP1, EIF2A, EIF3A, EIF3B, EIF3E, EIF3G, EIF3I, EIF4A1, EIF4B, EIF4E2, EIF4G1, EIF4G2, EIF4G3, EIF5, ELP4, EMD, ENO1, EPB41L2, EPRS1, EPS15, EPS15L1, EPS8, ERBIN, ERC1, ERCC6L, ESYT1, ESYT2, ETF1, ETFB, EWSR1, EXOC4, FAM114A2, FARP2, FARSB, FASN, FAU, FCHSD1, FERMT3, FHIP2A, FHL2, FHOD1, FHOD3, FLII, FLNA, FLNB, FMN1, FNBP1L, FNDC3B, FRMD4A, FRMD6, FTH1, FXR1, G3BP1, G6PD, GAK, GAN, GANAB, GAPDH, GAPVD1, GDF15, GFPT1, GGA1, GGA2, GIGYF2, GIT1, GIT2, GLB1, GLO1, GNAS, GNE, GNL3, GOLGA4, GOLGA5, GRK2, GRN, GSTP1, GTF2I, H1-5, H4C1, HADHA, HADHB, HAUS5, HAUS6, HBS1L, HCFC1, HDLBP, HEATR5B, HERC2, HGSNAT, HK2, HM13, HMMR, HNRNPH1, HNRNPK, HNRNPM, HNRNPU, HP1BP3, HPS5, HPS6, HSD17B10, HSD17B4, HSP90AA1, HSP90AB1, HSP90B1, HSPA4, HSPA5, HSPA8, HSPA9, HSPB1, HSPD1, HSPH1, HTT, IARS1, IDH3A, IDH3B, IFI16, IFIT3, IGBP1, IGF2R, IKBKB, IKBKG, ILK, IMMT, IMPDH2, INPP5F, INPPL1, IPO5, IPO7, IPO8, IQGAP1, IRS2, ITPR3, ITPRID2, ITSN2, JUP, KANK1, KANK2, KATNAL1, KHDRBS1, KHSRP, KIAA0930, KIF13A, KIF13B, KIF16B, KIF23, KIF5B, KLC1, KPNA3, KPNB1, KRT18, KTN1, LAMP2, LAMTOR1, LARS1, LASP1, LDHA, LDHB, LGALS1, LGALS3, LGALS3BP, LIMA1, LIMCH1, LIMD1, LMCD1, LMNA, LMO7, LPP, LPXN, LRCH1, LRCH2, LRCH3, LRCH4, LRRFIP1, LUZP1, LYPLA2, LYST, LZTR1, LZTS1, MACF1, MADD, MAGED1, MAGED2, MAP1B, MAP4, MAP7D3, MAPK1, MAPK8IP3, MAPRE1, MAVS, MCAM, MCCC1, MCCC2, MDH2, MED23, MELTF, MICAL1, MICAL3, MIMS1, MINK1, MLF2, MLPH, MMS19, MON2, MPDZ, MPRIP, MRE11, MSN, MTDH, MTHFD1, MTMR6, MTMR9, MVP, MYDGF, MYH10, MYH14, MYH9, MYL6, MYL6B, MYLK, MYO10, MYO18A, MYO1B, MYO1C, MYO1D, MYO1E, MYO5A, MYO6, MYO9B, NAMPT, NAP1L4, NARS1, NBAS, NCK1, NCK2, NCKAP1, NCOA7, NDE1, NDRG1, NECAP2, NEDD4L, NEK1, NEK9, NES, NF2, NFATC2, NHSL1, NNMT, NONO, NPM1, NQO1, NSFL1C, NT5E, NUCLEOLIN, NUDC, NUDCD3, NUDT12, NUDT21, NUDT5, NUMA1, NUP214, NUP54, NUP88, OCRL, OGT, OSBPL11, OSBPL3, OXSR1, P4HB, PABPC1, PABPC4, PACS1, PACSIN2, PAICS, PAK2, PALM2AKAP2, PALS1, PARD3, PARP9, PARVA, PAWR, PC, PCBP1, PCCA, PCCB, PCMT1, PDAP1, PDCD6IP, PDE4D, PDE4DIP, PDIA3, PDIA4, PDIA6, PDLIM7, PDXDC1, PDZRN3, PEAK1, PFKM, PFKP, PGK1, PHACTR2, PHB1, PHB2, PICALM, PIH1D1, PIK3C2A, PIK3C3, PIK3R4, PIP, PJA2, PKM, PKN1, PKN2, PLAA, PLEC, PLEKHA5, PLIN3, PLOD1, PLOD3, POLR2B, POLR2H, PPFIA1, PPFIBP1, PPIA, PPIB, PPIP5K2, PPME1, PPP1R12A, PPP1R18, PPP1R9B, PPP2R1A, PPP6C, PPP6R2, PPP6R3, PRDX1, PRDX3, PRDX4, PRDX6, PRKAG1, PRKCSH, PRKDC, PRRC2A, PRRC2C, PRUNE2, PSMC2, PSMC5, PSMD2, PSME3, PTAR1, PTPN1, PTPN12, PTPN23, PUF60, PXN, PYGB, RAB11FIP5, RAB27A, RAB38, RAB3GAP1, RAB3GAP2, RAB7A, RABEP1, RABGAP1, RABGAP1L, RABL6, RACGAP1, RAE1, RAI14, RALGAPA1, RALGAPB, RAN, RANBP2, RANGAP1, RAPGEF6, RARS1, RASA1, RASSF8, RB1CC1, RBM14, RCN1, RCN2, RELA, RELCH, REPS1, RHEB, RIPK1, RNF214, RNGTT, RNH1, ROCK2, RPA1, RPAP1, RPAP3, RPL10, RPL10A, RPL11, RPL12, RPL13, RPL14, RPL15, RPL18, RPL18A, RPL21, RPL23, RPL23A, RPL24, RPL27, RPL27A, RPL28, RPL29, RPL3, RPL35, RPL36, RPL38, RPL4, RPL6, RPL7, RPL7A, RPL8, RPL9, RPLP1, RPLP2, RPN1, RPS11, RPS12, RPS13, RPS14, RPS15A, RPS16, RPS18, RPS2, RPS23, RPS24, RPS25, RPS3, RPS3A, RPS4X, RPS6, RPS8, RPS9, RPTOR, RRBP1, RRM2, RTCB, RTN4, RTRAF, RUFY1, RUFY3, S100A9, SACK1H, SASH1, SCFD2, SCRIB, SCYL1, SDCBP, SDF4, SEC13, SEC16A, SEC22B, SEC23B, SEC24A, SEC24B, SEC24C, SEC61A1, SERBP1, SERPINB6, SERPINE2, SERPINH1, SF3B3, SFPQ, SH3D19, SH3KBP1, SH3PXD2B, SHC4, SHROOM4, SHTN1, SIPA1L1, SIPA1L2, SIPA1L3, SKIC2, SLAIN2, SLC25A11, SLC25A3, SLC25A5, SLC3A2, SLK, SMAP1, SMC4, SMG1, SMG8, SMG9, SMTN, SNAP29, SNAPIN, SNCA, SND1, SNRNP200, SNRPD3, SNTB1, SNX1, SNX2, SNX3, SNX4, SNX5, SNX7, SNX9, SORBS1, SORBS2, SPAG5, SPAG9, SPART, SPATA2, SPECC1, SPTAN1, SPTBN1, SQSTM1, SRP68, SRPRA, SRPRB, STAMBPL1, STAT1, STAT3, STAU1, STIM1, STIM2, STIP1, STOM, STRAP, STRN, STRN4, SUGT1, SVIL, SWAP70, SYAP1, SYNCRIP, SYNJ2, SYNM, SYNRG, TAB1, TAB2, TACC1, TACC2, TACC3, TAGLN2, TANC1, TANC2, TANK, TARS1, TBC1D15, TBC1D5, TBC1D8B, TBCD, TBK1, TBL2, TCP1, TECR, TEX2, TFG, TIMM50, TJP1, TKT, TLN1, TLN2, TMEM33, TMF1, TMOD2, TMOD3, TMX3, TNFRSF10B, TNPO1, TNRC6A, TNRC6B, TNS3, TOMM34, TP53BP2, TPD52, TPD52L1, TPI1, TPM1, TPM3, TRAF1, TRAPPC10, TRIM25, TRIOBP, TRIP11, TRIP12, TRIP4, TTC9C, TTK, TUBB, TUBB3, TUBB4A, TUBB4B, TUBB6, TUBB8, TUBGCP3, TUFM, TWF2, TXN, TXNDC5, UACA, UBA1, UBAP2L, UBE3C, UEVLD, UGP2, UNC45A, UPF1, USO1, USP15, USP24, USP7, UTRN, VARS1, VCP, VCPIP1, VDAC1, VDAC2, VIM, VIPAS39, VPS16, VPS28, VPS33B, VWA5A, WARS1, WASL, WDR44, WDR45, WDR7, WIPF1, WIPI1, WIPI2, WNK1, XAB2, XPO1, XRCC5, XRCC6, XRN1, YAP1, YBX1, YTHDF2, YTHDF3, YWHAE, YWHAG, YWHAQ, YWHAZ, ZC3HAV1, ZFYVE16, ZW10, ZYX

Column: 41388_2025_3538_MOESM2_ESM.xlsx-YUHEF_24h-Gene_names
Genes (1114): AAK1, AARS1, AARS2, ABCF1, ABCF2, ABRAXAS2, ACAA2, ACACA, ACACB, ACAD9, ACADM, ACADSB, ACADVL, ACAT1, ACAT2, ACLY, ACO2, ACOT13, ACOT7, ACSF2, ACSL1, ACSL3, ACTB, ACTG1, ACTL6A, ACTN1, ACTN4, ACTR2, ACTR3, ADAR, ADD1, ADH5, ADNP, ADSL, AFAP1, AFAP1L1, AFG3L2, AFTPH, AGFG1, AGK, AHCY, AHNAK, AIF1L, AIFM1, AIMP1, AIP, AK2, AK3, AKAP12, AKAP8, ALDH18A1, ALDH1B1, ALDH2, ALDH9A1, ALDOA, ALDOC, ALYREF, AMDHD2, ANP32A, ANP32B, ANXA1, ANXA11, ANXA4, ANXA5, ANXA6, AP1B1, AP1G1, AP2A1, AP2B1, AP3B1, APEX1, API5, APMAP, ARCN1, ARF4, ARG1, ARHGAP11A, ARHGDIA, ARHGEF11, ARHGEF2, ARHGEF7, ARL1, ARL6IP5, ARPC1B, ARPC2, ARPC3, ARPC5, ARPC5L, ASAH1, ASCC3, ATAD1, ATAD3A, ATAD3B, ATIC, ATL3, ATP1A1, ATP1B3, ATP2A2, ATP5F1A, ATP5F1B, ATP5F1C, ATP5MG, ATP5PB, ATP5PD, ATP5PO, ATP6AP1, ATP6V0A1, ATP6V0D1, ATP6V1A, ATP6V1B2, ATXN2L, AUP1, B2M, BAG2, BAG3, BCAP31, BCLAF1, BLVRB, BNIP2, BYSL, BZW1, BZW2, C1QBP, CA14, CACYBP, CAD, CALD1, CALR, CALU, CAMK2D, CAND1, CANX, CAP1, CAP2, CAPN1, CAPZA1, CAPZA2, CAPZB, CAT, CBR1, CBX3, CCDC43, CCDC47, CCDC88A, CCT2, CCT3, CCT4, CCT5, CCT6A, CCT7, CCT8, CD44, CD59, CD63, CDK2, CDK9, CEP131, CEP170, CEP97, CFL1, CFL2, CHCHD3, CHMP4B, CHST14, CISD2, CKAP4, CKAP5, CLIC1, CLINT1, CLPX, CLTA, CLTC, CNDP2, CNOT1, CNOT9, COG1, COG3, COMT, COPA, COPB1, COPB2, COPE, COPG1, COPS2, COPS4, CORO1B, CORO1C, COX4I1, COX5A, CPNE3, CPSF3, CPSF6, CPSF7, CRYAB, CS, CSDE1, CSE1L, CSK, CSTA, CSTB, CTNNB1, CTNND1, CTSA, CTSB, CTSD, CTTN, CUL1, CUL4A, CYB5B, CYB5R1, CYB5R3, CYC1, CYCS, CYRIB, DAB2, DAP3, DAPK3, DARS1, DBN1, DCD, DCTN1, DCTN2, DDB1, DDOST, DDX1, DDX17, DDX20, DDX21, DDX24, DDX39B, DDX3X, DDX42, DDX46, DDX5, DECR1, DHX15, DHX9, DIAPH1, DLAT, DLD, DLST, DNAJA1, DNAJB11, DNAJC13, DNAJC3, DNAJC7, DNM1L, DNM2, DOCK7, DPM1, DPP7, DPYSL2, DPYSL3, DSC1, DSG1, DSG2, DSP, DST, DUT, DYNC1H1, DYNC1LI1, DYNC1LI2, EBNA1BP2, ECH1, ECHS1, EDC3, EEF1D, EEF1G, EEF2, EFHD1, EFHD2, EFTUD2, EHD4, EIF2S1, EIF3A, EIF3B, EIF3E, EIF3F, EIF3G, EIF3I, EIF3J, EIF3L, EIF3M, EIF4A1, EIF4A3, EIF4G1, EIF4G2, EIF5, EIF6, ELP1, EMD, ENO1, ENTR1, EPB41L2, EPB41L3, EPHX1, EPRS1, EPS15, EPS15L1, ERAP1, ERCC2, ERGIC1, ERLIN2, ERO1A, ERP29, ESYT1, ETF1, ETFA, ETFB, EWSR1, EZR, FAF2, FAM184B, FAR1, FARSB, FASN, FASTKD4, FAU, FBL, FDPS, FECH, FEN1, FH, FHL2, FIP1L1, FKBP10, FKBP15, FKBP4, FKBP8, FLII, FLNA, FLNB, FLOT1, FLOT2, FTH1, FUBP1, FUS, FXR1, G3BP1, G3BP2, G6PD, GALNT2, GAN, GANAB, GAPDH, GAPVD1, GART, GAS2L3, GCN1, GEMIN5, GET3, GFPT1, GFUS, GGH, GIGYF2, GIT1, GLB1, GLO1, GLOD4, GLRX3, GLS, GNA13, GNAI2, GNAI3, GNAS, GNL1, GNS, GOLGA2, GOLGA3, GOLGA5, GORASP2, GOT2, GPD2, GPI, GPR143, GRN, GRPEL1, GSDME, GSN, GSPT1, GSR, GSTK1, GSTM3, GSTO1, GSTP1, GTF2F1, GTF2I, GTF3C3, GTPBP4, GYS1, H4C1, HACL2, HADH, HADHA, HADHB, HARS1, HAX1, HCFC1, HDGF, HDHD5, HDLBP, HELLS, HELZ, HEXA, HEXB, HIBADH, HIP1R, HK1, HK2, HLA-A, HLA-C, HM13, HMGB1, HMGCS1, HMGN5, HMOX2, HNRNPA0, HNRNPA3, HNRNPAB, HNRNPD, HNRNPF, HNRNPH1, HNRNPK, HNRNPL, HNRNPM, HNRNPR, HNRNPU, HNRNPUL1, HPS5, HPS6, HSD17B10, HSD17B11, HSD17B12, HSD17B4, HSP90AA1, HSP90AB1, HSP90B1, HSPA4, HSPA5, HSPA8, HSPA9, HSPB1, HSPD1, HSPE1, HSPH1, HYOU1, IARS1, IARS2, IDH1, IDH2, IDH3A, IDH3B, IFI16, IGF2BP3, IGF2R, ILF2, ILF3, IMMT, IMPDH2, INTS14, INTS3, IPO4, IPO5, IPO7, IPO9, IQGAP1, ITGB1, ITPKB, ITPR1, ITPRID2, JUP, KANK1, KARS1, KHDRBS1, KHSRP, KIAA1217, KIAA1671, KIF14, KIF23, KIF5B, KIRREL1, KLC1, KPNA2, KPNB1, KTN1, LACTB2, LAMP1, LAMP2, LAMTOR1, LAMTOR3, LAP3, LARP4, LARS1, LASP1, LBR, LDHA, LDHB, LETM1, LGALS1, LGALS3, LGALS3BP, LIG1, LIMA1, LIMCH1, LMAN1, LMAN2, LMNA, LMNB1, LMO7, LONP1, LPP, LRCH3, LRPAP1, LRPPRC, LRRC59, LRRFIP2, LSS, LTA4H, LUC7L2, LUZP1, LYPLA2, LZTR1, LZTS1, LZTS2, M6PR, MANF, MAP1B, MAP4, MAPK1, MAPRE1, MARCKS, MAT2A, MAT2B, MATR3, MCAM, MCC, MCCC1, MCCC2, MCM2, MCM3, MCM5, MCM6, MCM7, MDH1, MDH2, ME2, MESD, MICAL1, MIF, MKI67, MLIP, MLPH, MMS19, MMUT, MPRIP, MRE11, MRPL12, MRPL37, MRPL39, MRPL43, MRPL49, MRPS27, MSH6, MSN, MT-CO2, MTCH2, MTDH, MTHFD1, MTHFD1L, MTHFD2, MTREX, MX2, MYDGF, MYG1, MYH10, MYH14, MYH9, MYL6, MYL6B, MYO10, MYO18A, MYO1B, MYO1C, MYO1D, MYO5A, MYO6, MYO9B, MYOF, NACA, NAGK, NAMPT, NANS, NAP1L1, NAPA, NARS1, NASP, NCAPG, NCKAP1, NCLN, NCSTN, NDUFA9, NDUFAF7, NDUFS1, NDUFS2, NDUFS3, NES, NLN, NNT, NOC4L, NONO, NPC2, NPEPPS, NPM1, NQO1, NSDHL, NSF, NSFL1C, NSUN2, NT5DC3, NUCLEOLIN, NUDC, NUDT19, NUDT21, NUMA1, NUP153, NUP214, NUP50, NUP88, NUP93, NUP98, OAT, OPA1, OTUB1, P4HA1, P4HB, PA2G4, PABPC1, PABPC4, PACSIN3, PAG1, PAICS, PAK2, PALM2AKAP2, PARK7, PARP1, PAWR, PC, PCBP1, PCCA, PCCB, PCK2, PCM1, PCMT1, PCNA, PCYOX1, PCYT2, PDCD6IP, PDE3A, PDHB, PDHX, PDIA3, PDIA4, PDIA6, PDLIM5, PDS5A, PDXDC1, PEAK1, PEBP1, PEX14, PEX19, PFKL, PFKM, PFKP, PFN1, PGAM1, PGAM5, PGD, PGK1, PGRMC2, PHB1, PHB2, PHGDH, PICALM, PIGT, PIK3C2A, PIK3R4, PIP, PIP4P1, PITRM1, PKM, PKN3, PLAA, PLBD2, PLEC, PLEKHA5, PLOD1, PLOD3, PLS3, PMEL, PMPCA, PMPCB, PNP, PNPT1, POLDIP2, POLR2H, PON2, POR, POTEE, PPA1, PPFIBP1, PPIA, PPIB, PPIH, PPM1G, PPP1CA, PPP1R12A, PPP1R9B, PPP2R1A, PPP2R2A, PPP2R3A, PPT1, PRAG1, PRCP, PRDX1, PRDX3, PRDX4, PRDX5, PRDX6, PREB, PRKAR1A, PRKAR2A, PRKCSH, PRKDC, PRMT1, PRPF19, PRPF4, PRRC2A, PRUNE2, PRXL2A, PSAP, PSAT1, PSMA1, PSMA2, PSMA3, PSMA4, PSMA5, PSMB1, PSMB3, PSMB5, PSMC1, PSMC2, PSMC3, PSMC4, PSMC5, PSMC6, PSMD1, PSMD11, PSMD12, PSMD13, PSMD2, PSMD3, PSMD4, PSMD6, PSMD7, PSME1, PSME2, PSME3, PSPH, PTBP1, PTMA, PTPN1, PTRH2, PUF60, PYCR1, PYCR2, PYGB, PYGL, QKI, RAB10, RAB11FIP1, RAB14, RAB18, RAB1A, RAB1B, RAB32, RAB38, RAB5C, RAB7A, RACK1, RAD50, RAI14, RAN, RANBP2, RANGAP1, RARS1, RASAL2, RBBP7, RBM14, RBM25, RBM8A, RCN1, RCN2, RDH11, RDX, RECQL, REEP5, RELA, RETSAT, RFLNB, RFTN1, RIC8A, RMDN3, RNH1, RO60, ROCK2, RPA1, RPAP3, RPL10, RPL10A, RPL11, RPL12, RPL13, RPL14, RPL15, RPL18, RPL18A, RPL19, RPL21, RPL22, RPL23, RPL23A, RPL24, RPL27, RPL27A, RPL28, RPL3, RPL32, RPL35, RPL4, RPL5, RPL6, RPL7, RPL7A, RPL8, RPLP1, RPLP2, RPN1, RPN2, RPS11, RPS12, RPS13, RPS14, RPS15A, RPS16, RPS17, RPS18, RPS19, RPS2, RPS23, RPS24, RPS25, RPS28, RPS3, RPS3A, RPS4X, RPS6, RPS7, RPS8, RPS9, RPSA, RRBP1, RTCB, RTN4, RTRAF, RUVBL1, RUVBL2, S100A7, S100A8, S100A9, SACM1L, SAMHD1, SAMM50, SAP30BP, SART1, SART3, SBSN, SCAMP3, SCARB1, SCD, SCFD1, SCIN, SCRIB, SDCBP, SDF2L1, SDHA, SDHB, SEC11A, SEC13, SEC16A, SEC22B, SEC24C, SEC61A1, SEC61B, SEC63, SEPHS1, SERBP1, SERPINB6, SERPINH1, SF1, SF3A1, SF3B1, SF3B2, SF3B3, SF3B6, SFPQ, SGSH, SH3BP4, SH3PXD2B, SHMT2, SHTN1, SIPA1L2, SIPA1L3, SLC16A6, SLC1A4, SLC25A1, SLC25A11, SLC25A13, SLC25A3, SLC25A5, SLC25A6, SLC3A2, SLC7A5, SLIRP, SLK, SMAP1, SMARCC2, SMC2, SMC3, SMC4, SMS, SNAP23, SNCA, SND1, SNRNP200, SNRPA1, SNRPB2, SNRPD1, SNTB2, SNX2, SNX3, SNX4, SNX8, SNX9, SOAT1, SOD1, SOD2, SORD, SPAG9, SPART, SPCS2, SPCS3, SPECC1, SPR, SPTAN1, SPTBN1, SQSTM1, SRP68, SRPRA, SRPRB, SRSF1, SRSF2, SSB, SSBP1, SSR4, STIM1, STIP1, STMN1, STOM, STOML2, STRAP, STRN4, STT3A, STT3B, STX7, STXBP1, SUCLG2, SUMF2, SVIL, SWAP70, SYMPK, SYNCRIP, SYNM, SYNRG, TACO1, TAGLN2, TALDO1, TARS2, TBC1D15, TBCB, TBCD, TBK1, TCOF1, TCP1, TDRD7, TECR, TEX2, TF, TFRC, TGM3, TIMM50, TJP1, TJP2, TKT, TLN1, TMED10, TMED2, TMED9, TMEM214, TMEM33, TMEM43, TMEM97, TMOD3, TMPO, TMX1, TNPO1, TNS3, TOM1, TOMM22, TOMM70, TPD52, TPD52L2, TPI1, TPM1, TPM3, TPM4, TPP1, TPR, TPT1, TRAP1, TRIM25, TRIM28, TRIOBP, TSPAN10, TUBAL3, TUBB, TUBB4A, TUBB4B, TUBB6, TUBB8, TUFM, TWF1, TXN, TXNDC5, TXNL1, TXNRD1, TYMS, TYRP1, U2AF1, U2AF2, UACA, UAP1L1, UBA1, UBA2, UBAP2L, UBE2L3, UBQLN1, UBR4, UBXN1, UCHL5, UFL1, UGDH, UGGT1, UNC45A, UPF1, UQCRB, USO1, USP39, USP5, USP7, UTRN, VAMP7, VAPA, VARS1, VAT1, VCL, VCP, VCPIP1, VDAC1, VDAC2, VDAC3, VIM, VMP1, VPS29, VPS35, WARS1, WASHC5, WBP11, WDHD1, WDR1, WDR91, XPO1, XPO5, XPOT, XRCC5, XRCC6, XRN1, XRN2, YWHAB, YWHAE, YWHAH, YWHAQ, YWHAZ, ZC3HAV1, ZFYVE16

Column: 41388_2025_3538_MOESM2_ESM.xlsx-YUSIK_24h-Gene_names
Genes (1098): AAK1, AARS2, ABCF3, ABRAXAS2, ACACA, ACACB, ACAD9, ACADM, ACADS, ACADVL, ACAT1, ACAT2, ACLY, ACO2, ACOT13, ACOT7, ACOT9, ACSL1, ACSL3, ACSL4, ACTB, ACTG1, ACTN1, ACTN4, ACTR2, ACTR3, ADAM10, ADAR, ADD1, ADD3, ADPGK, ADSL, AFDN, AFTPH, AGFG1, AGK, AGPS, AHCY, AHNAK, AHNAK2, AIFM1, AIP, AK2, AKAP12, AKAP13, ALDH18A1, ALDH1B1, ALDH3A2, ALDH9A1, ALDOA, ALDOC, AMPD2, ANKHD1, ANKLE2, ANKRD28, ANLN, ANXA1, ANXA11, ANXA4, ANXA5, ANXA6, AP1B1, AP1G1, AP2A1, AP3B1, APBB1, API5, APMAP, APOE, APOL2, ARF4, ARFGAP1, ARG1, ARHGAP11A, ARHGAP35, ARHGAP42, ARHGDIA, ARHGEF11, ARHGEF2, ARHGEF7, ARL1, ARL8B, ARPC1B, ARPC2, ARPC3, ASAH1, ASAP1, ASCC2, ASCC3, ATAD3A, ATL3, ATM, ATP1A1, ATP1B3, ATP2A2, ATP5F1A, ATP5F1B, ATP5F1C, ATP5MG, ATP5PB, ATP5PD, ATP5PO, ATP6V0A1, ATP6V0D1, ATP6V1A, ATP6V1B2, ATP6V1D, ATP6V1E1, ATP6V1H, ATXN2L, AUP1, B2M, BAG2, BCAP31, BIRC6, BLMH, BLTP3B, BRCC3, BZW2, C1QBP, CACYBP, CAD, CALD1, CALR, CALU, CAMK2D, CAMSAP1, CAND1, CANX, CAP1, CAPN1, CAPZA1, CAPZA2, CAPZB, CARS1, CAT, CCDC88A, CCPG1, CCT2, CCT3, CCT4, CCT5, CCT6A, CCT7, CCT8, CD2AP, CD44, CD63, CDC16, CDC27, CDC42BPA, CDK2, CDK4, CDK5RAP2, CDV3, CEP131, CEP170, CEP350, CEP97, CFL1, CGN, CHCHD3, CHD4, CHP1, CIP2A, CISD2, CIT, CKAP4, CKAP5, CLASP2, CLIC1, CLINT1, CLMN, CLPX, CLTC, CNN3, CNOT1, CNOT9, CNP, CNPY2, COG1, COG7, COLGALT1, COPA, COPB1, COPG1, COPS2, CORO1C, CORO7, COX4I1, COX5A, COX5B, CPNE1, CPNE3, CPOX, CPVL, CRTAP, CRYAB, CRYBG3, CS, CSNK1A1, CSTA, CSTB, CTNNB1, CTNND1, CTSA, CTSC, CTSD, CTTN, CUL3, CUL4B, CYB5B, CYB5R1, CYB5R3, CYC1, CYCS, CYFIP1, CYP27A1, CYP51A1, DAB2, DAP3, DAPK3, DARS1, DBN1, DBNL, DCAF7, DCD, DCTN2, DDB1, DDOST, DDX1, DDX17, DDX21, DDX39B, DDX5, DDX6, DECR1, DENND2B, DHCR7, DHX15, DHX30, DHX9, DIAPH1, DIAPH2, DIAPH3, DLAT, DLD, DLST, DMXL2, DNAJA1, DNAJB11, DNAJC13, DNM1L, DOCK6, DOCK7, DPM1, DPP7, DPYSL2, DSC1, DSG1, DSP, DTX3L, DVL2, DYNC1H1, EBP, ECH1, ECHS1, EDC3, EEF1D, EEF1G, EEF2, EFHD2, EFTUD2, EIF2A, EIF3A, EIF3E, EIF3F, EIF3G, EIF3I, EIF3J, EIF4A1, EIF4A3, EIF4B, EIF4E2, EIF4G1, EIF4G2, EIF6, EMC1, EMD, ENDOD1, ENO1, EPB41L2, EPHX1, EPRS1, EPS15, EPS15L1, EPS8, ERCC6L, ERGIC1, ERLIN2, ERO1A, ERP29, ESYT1, ETFA, ETFB, EWSR1, FABP5, FADS2, FAF2, FARSB, FASN, FASTKD4, FDFT1, FDPS, FEN1, FH, FIS1, FKBP10, FLII, FLNA, FLNB, FLOT1, FLOT2, FMN1, FNDC3A, FOXK1, FTH1, FUS, FXR1, G6PD, GALNT2, GAN, GANAB, GAPDH, GAPVD1, GART, GAS2L3, GATAD2A, GCC2, GCN1, GET3, GFM1, GGH, GIGYF2, GIT1, GLB1, GLO1, GLS, GNAI3, GNAS, GNL3, GNS, GOLGA2, GOLGA3, GOLGA4, GORASP2, GOT2, GPD2, GPI, GPR143, GPS1, GRN, GSDMA, GSN, GSPT1, GSR, GSTO1, GSTP1, GTF2I, GTF3C5, H4C1, HACD3, HACL2, HADH, HADHA, HADHB, HARS1, HAUS6, HCFC1, HDLBP, HELLS, HELZ, HEXA, HEXB, HIBADH, HK1, HLA-A, HM13, HMGB1, HMGCS1, HNRNPA3, HNRNPAB, HNRNPD, HNRNPDL, HNRNPF, HNRNPH1, HNRNPH3, HNRNPK, HNRNPL, HNRNPM, HNRNPR, HNRNPU, HPS5, HPS6, HSD17B10, HSD17B12, HSD17B4, HSP90AA1, HSP90AB1, HSP90B1, HSPA4, HSPA5, HSPA8, HSPA9, HSPB1, HSPD1, HSPE1, HSPH1, HYOU1, IARS1, IARS2, IDH1, IDH2, IDH3A, IDH3B, IDI1, IFI16, IGBP1, IGF2R, IKBIP, ILF2, ILF3, IMMT, IMPDH2, INA, INPP5F, INPPL1, IPO5, IPO7, IQGAP1, IRS2, ITPR2, ITPRID2, JUP, KANK1, KANK2, KARS1, KHDRBS1, KHSRP, KIAA1217, KIF11, KIF14, KIF23, KIF2A, KIF5B, KLC1, KNSTRN, KPNA2, KPNB1, KTN1, LAMP1, LAMP2, LAMTOR1, LAMTOR3, LAP3, LARP1, LARS1, LBR, LDHA, LDHB, LETM1, LGALS1, LGALS3, LGALS3BP, LGALS7, LIMA1, LIMCH1, LIMD1, LMAN1, LMAN2, LMNA, LMNB1, LMNB2, LONP1, LPP, LRCH1, LRCH2, LRCH3, LRCH4, LRPPRC, LRRC59, LRRFIP1, LRRFIP2, LSS, LUC7L2, LUZP1, LYST, LZTR1, LZTS1, M6PR, MACF1, MACO1, MAGED2, MANF, MAP1B, MAP7, MAP7D3, MAPRE1, MARCKS, MAT2A, MATR3, MAVS, MCAM, MCC, MCCC1, MCCC2, MCM2, MCM3, MCM4, MCM5, MCM6, MCM7, MDH1, MDH2, MED15, MESD, MGST3, MICAL1, MICAL3, MIPEP, MLEC, MLH1, MLPH, MMAB, MMUT, MOSPD2, MPDZ, MPRIP, MRE11, MRPL12, MRPS27, MRPS7, MSN, MT-CO2, MTCH2, MTDH, MTHFD1, MTHFD1L, MTMR6, MTMR9, MTUS1, MYBBP1A, MYDGF, MYH10, MYH14, MYH9, MYL6, MYL6B, MYO10, MYO18A, MYO1B, MYO1C, MYO1D, MYO5A, MYO6, MYO9B, NACA, NAMPT, NANS, NAP1L1, NAP1L4, NASP, NAV2, NBAS, NCAPD2, NCAPG, NCKAP1, NCKAP5L, NCOR2, NCSTN, NDRG3, NDUFA9, NDUFB10, NDUFB11, NDUFB4, NDUFS1, NDUFS2, NDUFS3, NDUFS8, NEDD1, NEFL, NEK1, NES, NEU1, NF1, NHSL1, NIPSNAP2, NNT, NONO, NPC2, NPM1, NQO1, NSDHL, NSF, NSFL1C, NSUN2, NUCLEOLIN, NUDC, NUDCD3, NUDT12, NUDT21, NUMA1, NUP107, NUP133, NUP155, NUP160, NUP188, NUP205, NUP210, NUP214, NUP50, NUP62, NUP88, NUP93, NUP98, OAT, OCA2, OCRL, OGDH, OGT, OPA1, OSBPL11, OSBPL8, P4HA1, P4HB, PA2G4, PABPC1, PABPC4, PABPN1, PACSIN2, PAICS, PAK2, PALM2AKAP2, PARP1, PATL1, PAWR, PBXIP1, PC, PCBP1, PCCA, PCCB, PCMT1, PCNA, PCYOX1, PDCD6IP, PDE3A, PDHA1, PDHB, PDIA3, PDIA4, PDIA6, PDXDC1, PEAK1, PEBP1, PFDN2, PFKL, PFKM, PFKP, PFN1, PGAM5, PGK1, PHB1, PHB2, PHGDH, PHLDB2, PI4KA, PICALM, PIK3C2A, PIK3R1, PIK3R4, PKM, PLAA, PLBD2, PLEC, PLEKHA5, PLEKHH2, PLOD1, PLOD3, PLS3, PMEL, PMPCA, PMPCB, PNPT1, POLR2H, PON2, POR, PPFIBP1, PPIA, PPIB, PPP1CA, PPP1R12A, PPP1R12C, PPP1R9B, PPP2R1A, PPP6C, PPP6R3, PPT1, PRDX1, PRDX3, PRDX4, PRDX5, PRDX6, PRKAA1, PRKAR1A, PRKAR2A, PRKCSH, PRKD3, PRKDC, PRMT1, PRPF4, PRPF6, PRPF8, PRRC2A, PRRC2C, PRUNE2, PRXL2A, PSAT1, PSMA1, PSMA2, PSMA3, PSMA4, PSMA5, PSMA6, PSMB1, PSMB2, PSMB5, PSMB6, PSMC1, PSMC2, PSMC4, PSMC5, PSMD1, PSMD11, PSMD12, PSMD13, PSMD2, PSMD3, PSMD6, PSMD8, PSME3, PTBP1, PTPN1, PTPN23, PUF60, PXN, PYGB, RAB10, RAB11FIP1, RAB11FIP5, RAB14, RAB18, RAB1A, RAB21, RAB27A, RAB32, RAB38, RAB3GAP2, RAB5C, RAB7A, RAB9A, RACGAP1, RACK1, RAD50, RAI14, RALY, RAN, RANBP2, RANGAP1, RAPGEF6, RARS1, RBBP7, RBM10, RBM14, RBM3, RBM8A, RCN1, RCN2, RDH11, RECQL, REEP5, RETSAT, RFC4, RFLNB, RFTN1, RHEB, RICTOR, RNF121, RNH1, ROCK2, RPAP3, RPL10, RPL10A, RPL12, RPL13, RPL14, RPL15, RPL18A, RPL21, RPL23, RPL23A, RPL24, RPL27, RPL27A, RPL28, RPL29, RPL3, RPL35, RPL38, RPL4, RPL5, RPL6, RPL7, RPL7A, RPL8, RPLP2, RPN1, RPN2, RPS11, RPS12, RPS13, RPS14, RPS15A, RPS16, RPS17, RPS18, RPS19, RPS2, RPS23, RPS25, RPS27, RPS3, RPS3A, RPS4X, RPS5, RPS6, RPS7, RPS8, RPS9, RPSA, RRBP1, RTCB, RTN4, RTRAF, S100A8, S100A9, SACM1L, SAMM50, SARNP, SART3, SBSN, SCAMP3, SCARB1, SCARB2, SCCPDH, SCD, SCFD1, SCFD2, SCRIB, SDCBP, SDF2L1, SDHA, SEC13, SEC16A, SEC22B, SEC23IP, SEC24B, SEC61A1, SEC61B, SEC63, SEPTIN7, SERBP1, SERPINB3, SERPINH1, SF3A1, SF3B1, SF3B3, SFPQ, SH3BP4, SH3PXD2B, SHMT2, SHROOM2, SHROOM4, SHTN1, SIPA1L1, SIPA1L2, SKA1, SKA3, SLAIN2, SLC1A4, SLC25A1, SLC25A11, SLC25A13, SLC25A3, SLC25A5, SLC25A6, SLC35B2, SLC3A2, SLC7A5, SLK, SMARCA4, SMARCC2, SMARCE1, SMC2, SMC3, SMC4, SMPD4, SMTN, SNAPIN, SNCA, SND1, SNRNP200, SNRPA1, SNRPD1, SNTB2, SNX3, SNX5, SNX7, SNX9, SOAT1, SOD2, SOX10, SPAG5, SPAG9, SPART, SPCS2, SPCS3, SPECC1, SPIRE1, SPTAN1, SPTBN1, SQSTM1, SRP14, SRPRA, SRPRB, SRSF1, SRSF3, SSB, SSBP1, SSH1, SSR4, STAMBPL1, STAT1, STAT3, STIM1, STIP1, STOM, STOML2, STRAP, STT3A, STT3B, STX7, STXBP1, SUCLG1, SUCLG2, SULT1C2, SUN1, SVIL, SWAP70, SYAP1, SYNCRIP, SYNM, SYNRG, SYTL4, TAB1, TACC1, TACC2, TACO1, TAGLN2, TANC1, TARS2, TBC1D15, TBC1D5, TBK1, TBL2, TCP1, TECR, TEX2, TFRC, TIMM50, TJP1, TJP2, TKT, TLN1, TMED10, TMED2, TMED4, TMED9, TMEM33, TMEM43, TMEM97, TMF1, TMOD1, TMOD2, TMOD3, TMPO, TMX1, TNPO1, TNRC6B, TNS3, TOLLIP, TOMM22, TOMM70, TOR1AIP1, TPI1, TPM1, TPM3, TPM4, TPP1, TPR, TPRN, TRAP1, TRIM25, TRIM28, TRIOBP, TRIP12, TRIP4, TSC1, TSG101, TTK, TTYH3, TUBB, TUBB4B, TUBB6, TUBB8, TUFM, TWF1, TWF2, TXN, TXNDC5, TYRP1, U2AF1, U2AF2, UACA, UBA1, UBAP2L, UFL1, UGGT1, UNC45A, UPF1, UQCRB, UQCRC1, UQCRC2, USE1, USO1, USP15, USP47, UTRN, VAPA, VAPB, VARS1, VAT1, VCL, VCP, VDAC1, VDAC2, VDAC3, VGF, VIM, VPS13C, VPS28, VPS33B, VPS35, WARS1, WASHC5, WDFY1, WDR1, WDR11, WDR26, WDR91, WNK1, XAB2, XPO1, XRCC5, XRCC6, XRN1, YBX1, YIPF5, YWHAB, YWHAE, YWHAH, YWHAQ, YWHAZ, ZC3H11A, ZC3HAV1, ZFYVE16, ZNF207, ZW10, ZYX

Column: 41388_2025_3538_MOESM3_ESM.xlsx-Supplementary_Table_S3-Unnamed_3
Genes (450): AAAS, ABCD1, ACOT7, ACTN1, ACTN4, ACTR2, ACTR3, AHNAK, AIFM1, ALDOA, AMOTL1, ANXA1, APOA1, ARF4, ARG1, ARPC1B, ARPC2, ARPC3, ARPC5, ARPC5L, ASF1B, ASNSD1, ATP5F1A, ATP5F1B, ATP5F1C, ATP6AP1, ATP6AP2, ATP6V0A1, ATP6V0D1, ATP6V1A, ATP6V1B2, ATP6V1C1, ATP6V1D, ATP6V1E1, ATP6V1F, ATP6V1G1, ATP6V1H, AZGP1, BAG3, BCAR1, BPIFB1, BSG, C1QBP, C3, CACNA2D1, CAD, CALD1, CALML5, CALU, CAPG, CAPRIN1, CAPZA1, CAPZA2, CAPZB, CASP14, CAVIN1, CBX3, CCDC50, CCT2, CCT3, CCT4, CCT7, CCT8, CD109, CD44, CDC42, CFL1, CHCHD3, CHP1, CLIC1, CLTA, CLTC, COPB2, COPG1, CORO1C, CRYAB, CSPG4, CSTA, CSTB, CTNNB1, CTSA, CTSD, CTSG, CTTN, CYB5R3, DARS1, DBN1, DCD, DDB1, DDOST, DDX17, DDX41, DDX5, DDX6, DHX15, DHX9, DIMT1, DNAJA1, DNAJA3, DNAJB1, DNAJB11, DNAJC7, DSC1, DSC3, DSG1, DSP, DYNC1H1, EEF1D, EEF1G, EEF2, EFHD2, EFTUD2, EHD1, EIF2S1, EIF2S2, EIF3E, EIF3F, EIF3I, EIF4A3, ELANE, ELAVL1, ELOB, ELOC, EMD, ENDOD1, ENO1, EPB41L2, EPPK1, ERLIN2, ESYT1, ESYT2, FABP5, FAF2, FAR1, FASN, FHL2, FLII, FLNA, FLOT1, FLOT2, FMNL2, FXR1, G3BP1, GAPDH, GDF15, GET4, GGCT, GIPC1, GLB1, GNAI2, GNAI3, GNAS, GNG12, GPNMB, GSN, GSTP1, H1-5, H4C1, HADHA, HADHB, HAX1, HBA1, HERC2, HK2, HLA-DRA, HLA-DRB1, HNRNPA3, HNRNPC, HNRNPF, HNRNPH1, HNRNPK, HNRNPM, HNRNPR, HNRNPU, HSD17B4, HSPA4, HSPA6, HSPA8, HSPA9, HSPD1, HUWE1, IGF2BP2, IGF2BP3, ILF2, ILF3, IMMT, IQGAP1, ITPR3, JUP, KHDRBS1, KPNA2, KPNB1, LDHA, LEMD2, LGALS1, LGALS3, LGALS3BP, LGALS7, LIMA1, LMNA, LMNB1, LOXL3, LRRC15, LRRC47, LRRC59, LRRFIP2, LTF, LYZ, LZTR1, MACROH2A1, MAFF, MAGED2, MAP1B, MAPK1, MATR3, MCM3, MCM5, MELTF, MLPH, MOGS, MPO, MRPL12, MSN, MVP, MYADM, MYH10, MYH9, MYL12B, MYL6, MYO18A, MYO1B, MYO1C, NAP1L1, NAP1L4, NF2, NONO, NPM1, NSUN2, NT5E, NUCLEOLIN, P4HB, PABPC1, PCBP1, PCBP2, PCM1, PCMT1, PCNA, PDCD10, PDHB, PDIA3, PDIA6, PES1, PFDN2, PIP, PKM, PKP1, PLEC, POF1B, POLDIP3, PPIA, PPP1CA, PPP1CB, PPP1CC, PPP1R12A, PPP1R18, PPP1R9B, PPP2R1A, PRDM1, PRDX1, PRDX4, PRDX5, PRKDC, PRPF8, PSMA1, PSMA2, PSMA3, PSMA4, PSMA5, PSMA6, PSMA7, PSMB1, PSMB2, PSMB3, PSMB4, PSMB5, PSMB6, PSMB7, PSMC1, PSMC2, PSMC3, PSMC4, PSMC5, PSMC6, PSMD1, PSMD11, PSMD12, PSMD13, PSMD14, PSMD2, PSMD3, PSMD4, PSMD6, PSMD7, PSMD8, PSME1, PTBP1, RAB27A, RAB38, RACK1, RAE1, RALY, RAN, RANBP2, RANGAP1, RBM14, RBM39, RCN1, RCN2, RNH1, RNPS1, RPL10, RPL10A, RPL11, RPL12, RPL18, RPL22, RPL23, RPL24, RPL27, RPL30, RPL4, RPL6, RPL7A, RPL8, RPL9, RPLP2, RPN1, RPN2, RPS11, RPS12, RPS13, RPS14, RPS15, RPS15A, RPS16, RPS17, RPS18, RPS19, RPS2, RPS20, RPS23, RPS24, RPS25, RPS27, RPS28, RPS29, RPS3, RPS3A, RPS4X, RPS5, RPS6, RPS7, RPS8, RPS9, RPSA, RRBP1, RTCB, RTRAF, RUVBL2, S100A10, S100A7, S100A8, S100A9, SDCBP, SERPINB12, SERPINB3, SERPINB4, SERPINH1, SF3B3, SFN, SFPQ, SGK1, SH3BGRL3, SKIC8, SLC25A11, SLC25A3, SLC25A5, SLC25A6, SLIRP, SMU1, SNAP23, SND1, SNRNP200, SNRPD3, SPTAN1, SPTBN1, SQSTM1, SRM, SRPRB, SRRM1, SRSF3, SSR1, SSR4, SSRP1, STOM, STRAP, SUPT16H, SVIL, SYNCRIP, TCP1, TF, TGM3, TJP1, TMOD2, TMOD3, TOLLIP, TOM1, TPI1, TPM1, TPM3, TPM4, TRA2B, TRABD, TRAF1, TRIM21, TRMT112, TUBB, TUFM, TWF1, TWF2, TXN, UBL4A, UGGT1, UPP1, VAPB, VCP, VDAC1, VDAC2, VIM, VSIG8, WDR1, XRCC5, XRCC6, YBX1, YWHAB, YWHAE, YWHAG, YWHAZ, ZG16B, ZNF593
